Paper: PMC7532308
Gene lists read by software from the paper's tables and supplementary files (Rummagene). Names were converted to human gene symbols, whatever the organism studied; row order is not kept.

Column: cmar-12-9259.nxml--Gene
Caption: The hub gene scores according to the different topological analysis methods are listed in **Table 3**  Hub Gene Score According to the Four Topological Analysis MethodsCDC25CGTSE1HJURPUBE2CDLGAP5MELKBIRC5KIF18BKIF4ARRM2CENPATROAPMYBL2
Genes (13): BIRC5, CDC25C, CENPA, DLGAP5, GTSE1, HJURP, KIF18B, KIF4A, MELK, MYBL2, RRM2, TROAP, UBE2C
